Paper: PMC5651844 (part 1 of 4)
Source: Rummagene, which extracts columns of genes from supplementary tables. Genes are given as human symbols even where the study used another organism, and not in the table's order.

Column: 41467_2017_1173_MOESM5_ESM.xlsx-Down_genes_shY2-1-Supplementary_Data_1_Down_regulated_genes_in_ShY2_KD_cells; 41467_2017_1173_MOESM4_ESM.xlsx-sheet_1-Supplementary_Data_1_Down_regulated_genes_in_YEATS2_KD_cells
Caption: To determine how YEATS**2**  Supplementary Data 2
Genes (1638): SMC2 MSH5 MTCH1 F12 PRIM1 TRMT10C MTFR2 POLE TEX261 SLC25A15 MDC1 DFFA CCNB2 AP1M1 DNAAF5 PVR VRK1 RAD51D TMEM183A INTS15 KLHL8 LRRC58 UAP1 FASTKD3 NEK2 KIF24 TICRR GEN1 CCDC138 JAM3 FAM81A IFT70A HPDL LRR1 STEAP1 NCAPD2 SCOC EIF2A HOXB4 RNASEH2C TCF19 A4GALT NUCKS1 DPY19L3 STMN3 SRSF2 RNF26 AK5 PPARGC1B UBE2T HTRA2 PMS1 ATP5F1C CSNK1A1 RFC1 CHUK FDXACB1 INTS8 LDAH RPS7 TBC1D1 FBXO3 CENPE TRAF5 RADX MCM2 NSMCE4A SEC11C PRC1 BLM AP2A1 NUP62 LMNB1 HIRIP3 P4HA2 RPS18 PRKAR2B GTPBP3 NUP58 MRPL34 STIL RHNO1 CAV1 NGEF ALDH1B1 BTF3 HNRNPF DDX21 ICAM3 PSRC1 NFYB CENPW CYREN CCDC18 RRP9 TXN KIF3A MCMBP POLD1 CCNA2 TCOF1 PRXL2B CCDC34 SLC25A10 NABP2 FEZ2 DCAF16 SHOC1 ACTL6A YPEL1 TOMM40 RLIM SACK1D TROAP POLA2 CANT1 RMI1 ATAD2 VAMP3 TMEM64 ATP5MC3 ZBTB14 TMEM201 ITGB3BP IRX3 ORC1 LSM5 MRPS23 GMFB FIRRM ARHGAP22 YIF1B EMP1 RPL12 RCCD1 CDR2L CHML FLII YTHDC2 VDAC3 HAUS5 CAPRIN1 CCDC150 ANKRD46 TYW1 ZDHHC2 DKK1 BRCA1 SPATA33 EID2 YRDC PASK UBR7 GTF3A ZNF207 NEK4 CDKN2C CEP57 RPA3 PSMG2 HMGN4 BPNT2 CDKN3 TMED8 BTG3 PXN FANCG TBL2 DTYMK NIPA1 KRT18 TGFA TUBGCP4 PMAIP1 ZNF850 TFB2M CREBZF RPGRIP1L PPP5C SAE1 TACC3 NECTIN1 ZNF365 FGF5 CPSF4 ADSS2 PCDHB6 HNRNPA2B1 STEAP1B MASTL OSGEPL1 OTUD6B CEP128 PARP1 RRP1B BTBD10 SOAT1 GART GINS4 EIF4A3 ECSIT CKAP2L DNA2 NOC3L NLRP2 UNG SRP68 SGO1 RNF6 SAP30 PIGM RTN4IP1 ARID2 CACTIN MAD2L2 NDUFB1 CPAP TRAIP HNRNPA0 HAUS7 RPP25L CHST10 TMEM245 URI1 ERCC6L YEATS2 ERRFI1 SNX12 DDN SLC25A46 CDV3 FBL RPL18A RMND1 XRCC5 ZNF215 B3GALT9 GNB4 VAC14 TCF7 JTB SCRN1 SIPA1L1 ZBTB12 NPHP1 EXOSC2 FERMT1 SRM ZGRF1 ARK2N CENPU SNRPB OMA1 UVSSA KIF5A ACTG1 RPL24 RPS26 KIF23 ZNF45 BORA VAV2 PARP2 LRRFIP1 TMPO ERO1A PTBP1 MAMSTR CEP78 GNAZ CCHCR1 HMMR EXTL3 DDX39B SOX2 PIK3CG SMCHD1 MAP3K9 UBTF TIMM17B SMG1 C21orf91 AFG2A PRR11 CENPH DRAP1 EXOSC9 CHEK1 UQCRFS1 RPL23 ALYREF PPIH CCNE2 CASP8AP2 S100PBP AADAT RPL9 DR1 RNPEPL1 RANBP1 C11orf68 CCDC15 KAT2A SERBP1 FARSB WWC2 DNAAF9 SNRPE GSPT1 HLX IFT122 PEX12 GRB14 KIF14 CDK14 C9orf78 ALG10 ZNF17 RFC4 DUT SDHAF3 PTEN PXMP4 RRP15 DDX39A DEPDC7 SRSF1 GPRIN1 SHCBP1 MRPL50 NUP153 RBM14 HNRNPR DERL3 KIF11 TSHZ3 ZNF576 RPS10 NTHL1 CIP2A XTBD1 SRRT MRPL39 PDE4A MED22 CCND1 GPN3 CARD10 SMO NUDT6 TXNDC17 MRPL47 NOP56 MELK SLC25A5 UTP14A MYBL2 SPAG5 SCLT1 AHNAK2 MZT1 TEX15 ARL4A SPOPL SNAPC1 HSPB1 SNRPG SMIM13 CYP27C1 NGDN LRRCC1 NFIB BUB1B UCP2 BCCIP MAK16 CMTR2 CPSF3 TRABD2A ELOVL2 TMSB10 COPS7B CACYBP UQCRC2 PAXX NCAPH2 YBX2 RTTN MISP3 SUZ12 PTGES3 SMC6 HOXB2 IRAK1 SLC25A25 SLC35F1 RBM12 RCAN3 POP7 ABHD11 PCBP1 CDCA4 TAFAZZIN LHX2 SLC27A4 TPX2 CMC1 TIPIN SLX4IP C4orf46 MCM6 ADISSP RPL36A ERI1 MOK QRSL1 WBP11 RNPS1 HMGB2 RPL15 CENPA IRF2BP2 ATP6V1C1 RAD1 DPH2 PTMA MKS1 MRPL35 SHQ1 PFAS MRPS17 MRM2 MRPL19 OIP5 SAMD1 PCYOX1L TNRC6C NKIRAS2 SKA3 HNRNPH1 NT5M QSER1 AMD1 NOL10 HNRNPM ALG10B YEATS4 CEP55 MBOAT1 MED28 LBR YWHAE CDK1 MCOLN2 MRTO4 CCDC86 CMAS CEP57L1 BIRC5 MNS1 MGME1 TUBA1C WDHD1 IKBIP RPS15A COMMD4 RAP2A NEIL3 FHL2 PPP2R3B ZNF184 SASS6 RAC3 LMNB2 SMPD4 LAS1L ARPC4 NIP7 SYF2 CHD7 TYMS SLC16A10 FPGT PRPS2 NUP85 ZNF586 CCP110 EXOSC8 PSME3IP1 WDR76 WDR62 TIMM9 EZH2 CCNF TCTN2 BZW1 HYDIN MYEF2 SLC8A1 TSEN2 MND1 LRP11 TUBA1B TRMU RCC1 MTMR11 EIF2B4 ANKRD9 FUT4 NME6 NASP CHAF1B SERTAD4 REXO5 PIK3R1 GNB1L CRLF3 SUSD5 FOXM1 ACO2 RPL7L1 RBP7 HS6ST1 TIMM10 ANGEL2 SLC25A39 CCDC167 TMEM97 FBXO17 GLI1 ZNF772 CENPF METTL1 AFAP1 PDSS1 CTCFL COPS8 DDIAS TBCA STRIP2 SUCLG1 CALM1 SF3B5 FAM133B RAN MAGEA12 RAB8B BRI3BP RPUSD1 ATG4C USP1 RPL36 SNRNP48 TRNAU1AP FUBP1 ZNF232 SUPT16H H2AX PPA1 CIT DHODH CBFB CCNA1 STARD13 DYNC1I2 EXO1 CENPK CHAF1A TRIM25 TIMM17A MRPS24 SLC7A2 CFL1 MFSD6 SNRPD3 MAGEA1 KLHL17 CWC15 ZYG11A RRM2 SNX10 CDCA7L NUP107 SLC25A30 KPNA3 SESTD1 DDX11 RPL13 DSN1 RIBC2 ZIC5 RPL7A RNFT2 ARHGEF39 NPM1 TCERG1 HNRNPC TRAPPC2 MXD3 MSH6 ZFPM1 GMCL1 SREK1IP1 MORN2 BRIP1 RRAGA BEND3 GPR161 ABHD17C RPL39L CDCP1 PODXL IPMK PAFAH1B2 BCL2L2 NUDT1 EIF3M DBF4B TOMM22 NME7 PFDN4 TP73 SMTN MCTS1 ABCD3 POLQ FAM169A COX7B USP14 DHFR C6orf89 RUMY2 NARS2 OBI1 PPP4R4 MEIOC ABHD10 GPR180 MAN1A1 USB1 INPP5F E2F2 RACGAP1 SRPRB BLOC1S1 CUL4A OGFOD1 ASPM ECT2 UBXN11 ZNF134 NUS1 GLDC POMK GCA PAICS RPL5 RTCB FANCI GNB3 WDR54 TMEM170A WDR82 RPS6 TTC12 AHI1 TOR1AIP1 LSM11 HNRNPA3 SERPINA1 CENPN WRN PES1 MCM4 ARID1A ADD2 TIA1 CDC7 ZNF587B DEPDC1B ATP23 CCT7 CPEB4 RARS2 NAA50 POLR1E RFC5 TLNRD1 RBIS PIF1 SNRNP25 LGALS1 NUP43 HSPH1 CCT4 ARMCX1 PTGES2 AURKAIP1 H2AZ2 MMS22L SKA1 SPC25 CYCS DYNC2I2 TAF6 MBD4 USP13 NOP2 MSANTD3 PPP1R26 RPL31 LDHA GLCCI1 SLC39A10 KHK TRIP13 MTFP1 STK26 IL7 BMP6 TMX1 CGNL1 RIF1 LRFN1 PRP4K KCTD12 HPRT1 RPL41 MARCKSL1 RAD21 KLF7 EIF3G HDDC3 FNTB GAR1 PFDN6 ELOF1 THUMPD3 GLCE RPL18 HSF2 CETN3 LSM8 AHCYL1 MKI67 MCM3 PPM1E CSRP2 ZWINT RAB23 BORCS8 AHNAK CUL1 PRDM8 PALM3 SF3B4 NACA PPP1R14A RPS4X BUB1 PRX GTSE1 ACER3 ZKSCAN2 STEAP3 DTD2 HNRNPA1L3 FRA10AC1 FAABTP VANGL1 SAC3D1 PPP1R35 PITPNA ZNF268 PRDM13 PLEKHA3 HS3ST3A1 HNRNPAB PABIR2 SPRTN TDP1 LRRC40 RBFA WWOX IFT22 DAZAP1 ASF1B MTBP KCNIP3 SEPTIN5 XRN1 EIF2S1 MTERF3 PARPBP RPF2 NUP37 SNRPD1 GMNN WNT5B RHOXF2B USP12 PKMYT1 RBMX KLF13 C1QL1 NUP62CL RNF182 RPL39 ZNF492 ENPP1 DBF4 XRCC3 SOCS5 IQGAP3 MCM10 MAPDA OXA1L RACK1 ANKRD36 FH RPL10A CKAP2 XRCC2 TPM4 PLCE1 PLEKHJ1 CHTF18 GEMIN4 H1-10 ANP32E FAM120B SIVA1 TFRC CHST14 OSBPL8 CCDC47 NEDD1 PTPRF TRIM45 PTTG1 GABBR1 SMAD5 THOC1 HMGB3 DTL CBX2 ARHGAP33 DIMT1 SCRN3 ATAD5 UTP15 RPS14 ACD NOLC1 RTKN2 PHB1 SUV39H1 DLGAP5 DARS2 TIMM21 NAT10 FANCB CHRNA5 NAF1 POLR1H MRPL57 TMEM123 UBE2C C5orf34 CLP1 EHD4 ZNF677 RPL3 RPL34 CKS2 PFN1 TEDC2 ZFP28 DNAAF3 GTF2A2 HSPA4 SEPTIN7 CDT1 HAUS2 POMGNT1 HELLS TMEM87A CALM3 DCLRE1B CASP6 NIN TCF12 CCNB1 SF3B6 GOSR1 POLA1 RABGGTB NRBP1 EEF1E1 CENPS MRI1 CLSPN NT5C3B UMPS NDC1 SRSF3 ALKBH8 ZNF649 ZNF551 RPL11 CKB AP3S1 AURKB TSLIG3B ACYP1 PDE12 CHCHD2 GAS2L3 MIF4GD CSTF2 PSMG4 SRSF7 MRPL13 CRACD PKN3 PDSS2 SLC19A2 ERLIN1 CDCA8 CPSF2 SFR1 HECA TSN MAGEA6 CD9 NEURL1B GOLM1 COPS6 AOX1 ERI2 SGO2 SIRAL1 RRP7A RIOK2 HNRNPDL GJC1 C1orf174 EFHD2 TSKU ZNF714 MRM3 CBX3 NRG1 HAUS1 TMTC4 RFLNB POP4 PHB2 PDCL RPS15 ERF HAUS4 KRR1 SKI ZNF285 ANXA2R DCLRE1A CHST12 METTL2B RPL35 RFC2 RPL7 CYTH1 RNF34 COBLL1 KIF20A FUS SPA17 NUDCD2 CEP89 C21orf58 UBE2Q2 LOC122539214 BUB3 MRPS16 TMEM185B CDC27 ZNF678 INCENP DPYSL3 CTU2 ATP1A3 HMGA1 ZDHHC13 ARPIN RPL8 WASHC4 TTF2 ODAD2 RRM1 NDC80 RBM38 AXL TRIM59 B3GLCT RPL27 KNSTRN TRAF2 EMSY CEP97 BATF3 TMEM106B SAYSD1 NHLRC2 DLL3 LYAR CDC6 CNOT11 ENDOD1 EID3 BRME1 TTLL12 KCNAB3 RAB5A TCP1 CRYBG1 NUBPL NUP155 FIGNL1 COX17 CCDC61 CAMK2N2 CMTM4 SMS CEP152 AHSA1 MTHFD1 VMA21 DLAT MERTK KIAA1191 STRN PSMD3 NLN MIPEP KIFC1 UGCG HEG1 MRFAP1 ARL5B ZC3H14 RNASEH2B HABP4 SHMT1 PNO1 EAF2 RPS8 TUBB6 SLC2A13 CDC20 RUVBL2 MIS18A NCAPD3 RAD54L TARBP1 BCKDK TTPA NSD2 F2RL1 KBTBD2 MAPK6 KNL1 SAPCD2 C2orf69 EIF3D POLE2 TARDBP AMZ2 NKX2-4 FZD1 C9orf40 KIF15 CCT6A SSRP1 WDR90 ASB1 COXFA4 WDR45B HSPD1 POLR1G UGP2 AKAP1 AP4E1 MCM7 U2AF2 RBM7 APEX2 FAM111A MCM5 MCAT PRPF19 HDAC4 SFRP1 CHLSN PXK ARF6 RBL1 STEAP2 DNTTIP2 CDK12 PLGRKT ZMYM1 LZIC COX11 ZIK1 GLRX3 PYROXD1 TCF24 RPS9 CRYZ YARS2 NET1 RPS2 RPS24 UBE2S SLBP SMC4 RHOXF2 IFT80 CCT2 SDF2L1 LSM4 BOLA3 SLC29A1 FOXD2 FBXO48 COG4 MPHOSPH10 LEF1 MSMO1 SMG8 PBK GINS3 COX8A PWWP3A SGMS2 FRMD6 CAPNS1 TELO2 SFXN4 HTR1D LRFN4 APEX1 TBCB KIF18A SNRPA1 STAT3 SDHD RNPEP POMZP3 PLEKHG2 MMD DNAJC9 RFWD3 MAPK1 NUP50 HMGN2 HMGCR MRPL46 GNG4 IRX5 MAP1A TM4SF18 RECQL4 NDUFAF3 NUF2 ZKSCAN5 CBR3 DNMT1 NUDT11 MTUS1 SLC25A4 ANKH ACTR5 ACADSB STMN1 DZIP1L NDUFS3 BCL2 TK1 NCAPH MMP14 APOLD1 HROB CBR1 KLHL15 LRRC8D LRRC45 H2AZ1 CEP43 DARS1 ABHD6 CA2 NDOR1 CDC45 SPDL1 CTSB KIAA1549L IMPA1 ETAA1 DUSP7 NUP35 ZNF618 PAQR4 WNT16 TIMELESS RPS3 GEMIN6 ESPL1 B3GNT5 DPYSL5 ILF3 RAD51AP1 ITGB5 SPIN4 SATB2 PLAU ZNF347 RFNG WRAP53 STK25 HADH CLMN FHIP2A GCH1 ORC5 DDB2 APLN DOK3 PYGL UMAD1 CLUH SLF1 CDK2 BNC2 COX18 BAP1 SLITRK5 RPL35A SIMC1 PA2G4 NCAPG TMEM218 TCF7L2 RUMY1 ACOT7 SHLD2 PHF5A DNAJA1 LRP12 PABPC4 KPNA2 TPRKB RFC3 SERPINE1 HILPDA RNF166 ZWILCH BARD1 CNDP2 MAPK1IP1L MRPS7 STRBP UQCRH POU3F2 PLK1 TUBG1 ACSL1 RPL29 BLTP2 STX17 HSPA14 TFAM TTK POLH KIF2C KPNA6 MAD2L1 HMGB1 TBC1D31 PCLAF MAT2A NUDT15 RPS3A RAD51C CCDC59 LRP8 OXCT1 DEK TRIM7 ABRAXAS1 PDK3 CENPI SLC35A4 RPL10 CENPX ZNF93 RPL32 ZNRF2 NXT2 DMAC2 OTUB2 SCFD2 UXT SAXO6 XRRA1 NRARP SIKE1 DEPDC1 ST8SIA4 TMEM158 SNRPA CFAP298 MRPS28 NAA15 MYB AASDHPPT PACRGL AGO2 PERP HASPIN RPL26 MCUB RRS1 PRIM2 STX2 POLD2 CEP15 RAB32 TMX4 FANCD2 BANF1 SAMD15 METTL17 DPY19L1 TFDP1 ENHO LDLRAD3 NANP FBXO30 TUBB4B VAMP7 HINT3 FOSL1 ZRANB2 PAOX RUNDC3B CASZ1 LAP3 ENO1 CDK11A ASRGL1 KIF22 ZSCAN32 NOP58 CCDC14 SFPQ GTF2H5 PPIL1 STAG3 C12orf43 POLD3 RPA2 PIK3CB HJURP HNRNPA1 GTF2H2C TOP2A SEC13 CREB3L4 COL7A1 AURKA KCNMB4 HEATR1 HNRNPD VAPA GINS2 GINS1 PRSS53 RPL37A CYB5B ADAMTS6 GLIS3 RBMS1 RAD51B ZNF574 HMGA2 NRM MAPKAP1 RNF141 VPS26A BLVRA GRK3 HOXC10 UBASH3B FDXR RECQL CEP135 GRPEL1 ZNF530 GPSM2 ARL15 PRDX4 ISOC1 METTL13 MRPL12 TUBGCP3 RPL37 GSDMB ZNF511 RNASEH2A TTC7B AFAP1L1 WDR5 ZBTB33 CKS1B PCGF5 ARL1 DAZAP2 KIF4A RAD54B IMPA2 THADA DCTPP1 IMPDH2 NIF3L1 FBXO5 SNX18 RAD51 CABYR LRRC20 SLC25A23 C1QL4 FABP5 SLCO4A1 NUSAP1 FEN1 NOM1 ARPC5 HSP90AA1 NOC2L FASTKD1 HNRNPU IREB2 CPNE2 TUBB XPC RUMY4 HMGN5 ZNF768 PREB TRIM28 LSM2 NEMP1 KCNA6 FAF2 AZIN1 CENPO MRE11 UBA6 YY2 DENND11 ARL6IP6 SAAL1 PPP1R3B SPC24 ZC2HC1A NOPCHAP1 NXT1 THOP1 PREP FBXL6 PTPA TMEM14A KNTC1 PWP1 SLC25A11 FANCE LIN9 HAUS6 CDCA2 LRRC8A LONP2 SYNCRIP FBXO43 KARS1 NCAPG2 WRNIP1 MCM8 ARMC2 PNMA1 KIF5C TMEM200B ZC3H15 ILF2 STARD5 LRRC46 RUVBL1 PFKP ZNF839 TIMM13 PAQR5 ARHGAP39 RAB8A EBNA1BP2 ZNF318 PHF7 HAT1 FANCA CDCA7 LIN7A FLT4 DHX15 PGGHG SH2D5 NDUFB6 LUC7L3 TOPBP1 ATAD3B C18orf21 FJX1 LRRC8C HMCES SET NTAQ1 MSH2 CPNE1 URB2 ANLN GLO1 FCF1 RPL6 PCNA PRMT6 BAX PTPN18 CDC25C RBBP8 ZNF84 KIF18B HSPE1 SIRT1 ABCB10 CDCA5 MRPS31 ZIC2 G2E3 NRGN PM20D2 TEDC1 LCMT2 RPUSD2 PLK4 RAD18 CDCA3 PCOLCE AFDN FAM111B ODF2 PRPF3 RPL17 ARHGAP11A HNRNPH3 RPL38 ZNF684 GSPT2 RASSF3 ACAD9 UTP20 EIF3E MTPN TMCC3 EMP2 KLF6 MSX1 BTN2A1 POC1A HSPA4L RPS6KA3 DSCC1 TMEM138 ZNF90 E2F8 LIG1 ESCO2 BAG5 DMC1 ZNF264 RNF220 HSPA2 TAF9B SNAP29 C18orf54 LRRIQ3 BTN3A2 CORO1A EME1 NUDC MIS18BP1 ZNF766 MRPL15 FLNA CYP4V2 TONSL LLPH CENPP NOTCH1 ARL5A CCDC124 INSYN2B TNNT1 C9orf72 EPM2AIP1 VGF CSNK1E FAR1 NAA40 GPR19 SF3B3 BRCA2 KIF20B RRP36 PPIP5K2 MRPS11 PGAM1 EXOSC3 STX10 HYLS1

Column: 41467_2017_1173_MOESM5_ESM.xlsx-Down_genes_shY2-1-Unnamed_1; 41467_2017_1173_MOESM4_ESM.xlsx-sheet_1-Unnamed_1
Caption: To determine how YEATS**2**  Supplementary Data 2
Genes (1639): RPL37 SMAD5 PSRC1 UQCRH GSDMB MAD2L1 KIF22 STRIP2 POLR1H RPL38 MAPK1IP1L HSPD1 YY2 PRKAR2B MRPL45 SPIN4 COMMD4 FLNA CHEK1 CARD10 CDK11A CAMK2N2 PXMP4 ZNF285 RNF220 URI1 NEK2 LRRC40 RPL35 PVR CBX2 ABCD3 KRT18 PYROXD1 PTBP1 CDCA7L NSD2 RBBP8 MSH5 VAMP7 SCOC MCM5 NUCKS1 MFSD6 AADAT CDKN2C STK25 ZNF574 UHRF1 SOX2 RAB8B C9orf78 SNRPB CLP1 NUP85 FUT4 CDC45 ZBTB33 CIT AGO2 OSBPL8 RTTN NPM1 EIF2B4 MSH2 FEN1 LBR HSPA14 CPSF2 GTSE1 RRS1 RBM14 RAB8A UMAD1 FAM120B PPIH PRXL2B MMP14 NUDT1 RPL32 P4HA2 FH KPNA3 ZNF839 CHML MRPL47 RPS8 CENPA SNRNP48 CHLSN PLEKHG2 COX8A RPL11 BRI3BP PIK3CG MTFR2 C18orf21 POLH TIA1 SPDL1 NDUFB6 WWC2 HASPIN NET1 KCNIP3 PLCE1 CPSF3 DBF4 TAF6 CENPP DAZAP1 RUMY1 PCBP1 SACK1D SEC11C ARL15 IPMK UQCRFS1 SLC25A15 SF3B5 HMGB2 UBE2S FGF5 PGAM1 LSM2 CRLF3 ECT2 DKK1 TMEM170A FAM169A ERI1 PFKP GINS3 FIGNL1 CEP43 ZNF768 C11orf68 BLTP2 FANCG VMA21 HNRNPD SMS ANKRD36 BAP1 METTL17 LRRCC1 FDXR RNF141 DHFR TUBGCP5 GPR19 RABGGTB CBX3 CLSPN FASTKD1 MYEF2 NOP58 COG4 SLC7A2 KIF23 C1orf174 VPS26A SAC3D1 MAGEA12 PRMT6 NT5M ITGB3BP DHODH ZRANB2 KCNA6 KLHL23 MDC1 PIK3CB ATP5MC3 HNRNPAB PCLAF HSPA4L CKAP2L CENPE BCL2 HABP4 CHCHD2 ZNF576 HROB GABBR1 PRSS53 ADD2 RRM1 GLI1 MAP1A RPL5 SMIM13 PABIR2 CMTR2 MAT2A RRP36 TUBG1 HSPB1 RPS10 LGALS1 CENPF TBCA PAOX SNAPC1 RPL24 CHST10 SKA1 KPNA2 TTK TIMM13 FBXO30 METTL13 BEND3 COXFA4 GLCCI1 RRP7A CBFB G2E3 TEDC2 GAR1 ZNF90 ZDHHC2 PTPRF MCM7 LRP12 KIF5A KCNMB4 ERRFI1 CDK1 HDAC4 ZKSCAN2 KIF14 SRPRB TCERG1 PSMD3 ARF6 TELO2 GRPEL1 SNRPA RPS9 CEP89 NRM RPL34 STRN HTRA2 HECA PTPA PRIM1 PRC1 DNAJC9 CMC1 KIF2C NEK4 GPSM2 MBOAT1 TCF24 TMPO MAPDA RUVBL2 GPR161 SERPINA1 SNRPE MRPL46 RPL26 PLAU CA2 PLEKHA3 BANF1 RPL13 QSER1 TCF7L2 SLC2A13 DMAC2 DLGAP5 SASS6 STMN3 ZFPM1 PLK4 RPS24 CHTF18 EXO1 SLC25A39 RANBP1 DERL3 PGGHG FHL2 RPL31 NCAPH RUMY2 SAMD1 PKMYT1 XRCC3 LSM11 MCM3 C1QL4 DDX11 MRPS16 CCT6A PDK3 GINS1 MRPL19 ECSIT VAMP3 ZGRF1 NIN ZYG11A INCENP RIF1 BNC2 GLIS3 ERCC6L LLPH COPS8 CHST14 OMA1 OXA1L MRI1 POLR1E UCP2 GLDC SHOC1 OTUB2 SLC25A23 TRIM7 ASB1 MERTK SERBP1 SMC4 LRR1 FAR1 TRMT10C PRPF19 MED28 CYCS PNO1 RPF2 IMPA1 SMTN ACTR5 HNRNPC HMGA1 H2AX ATAD2 CDR2L NUDT15 ARHGAP11A SH2D5 CHAF1A MRM3 MSANTD3 CCDC59 IRAK1 GCA OXCT1 RIBC2 UBE2C CDCA5 ZNF93 ESPL1 DUT F12 TUBGCP3 HOXB2 CEP55 HNRNPH3 YEATS2 PHF7 HNRNPU XPC ZNF850 GRB14 CCNA1 CYREN TK1 FAM111B STRBP HMGN4 DZIP1L ZNF488 RPS6KA3 DAZAP2 AASDHPPT YARS2 C12orf43 ASPM ZNF215 PARP2 XRRA1 SIRT1 CDKN3 GSPT1 ADSS2 UGP2 UTP14A CENPN GINS4 PREP ANKH FABP5 SYNCRIP TCOF1 MELK BMP6 OTUD6B CMTM4 CPEB4 ASF1B SLC25A25 NLN ZNF649 PTEN NUBPL TOR1AIP1 RPL12 ZC2HC1A CSTF2 BOP1 RPL23 DRAP1 ENDOD1 CPSF4 ESCO2 KIF18A AHNAK FOXD2 TUBB6 TCF19 AFDN HOXC10 MTHFD1 TUBA1B RMI1 ALG10 MRFAP1 ELOVL2 GART LIN7A PALM3 RNPS1 SCRN1 VRK1 USP13 RRM2 NOL12 TIPIN ATG4C XRN1 LUC7L3 PFDN4 C9orf40 NUP107 CDV3 POMK SRSF7 EEF1E1 PPP2R3B LCMT2 NGDN POP7 FUS SFR1 PERP SPA17 ZBTB14 CPNE2 STIL EIF3D PITPNA WRN MTERF3 PFDN6 DSCC1 SKI MYO19 HDDC3 ANLN TFB2M UBE2T ZIC2 UBXN11 HAUS4 RECQL4 FNTB ASRGL1 ZNF586 NUP50 E2F2 NRGN RBIS ARL1 RACK1 RUVBL1 NAA40 NDUFAF3 PPA1 HNRNPA3 LSM5 RPL36 MCUB SYF2 YBX2 AURKAIP1 EHD4 RHNO1 BCCIP SNX10 SIRAL1 MRM2 ANXA2R HOXB4 ZNF551 NOC3L MTCH1 EBNA1BP2 PASK ZKSCAN5 RAB32 ZNF17 RPL15 LRFN4 SET COBLL1 RACGAP1 SFRP1 XRCC5 KCTD12 CFL1 FANCD2 SPAG5 HNRNPA0 AKAP1 WRAP53 KBTBD2 RUMY4 ZFP28 FBXO43 PPARGC1B ARL5B JAM3 RPS2 PTGES3 SRP68 DTL MCMBP TRIM25 LDAH HNRNPA1 DCAF16 AP3S1 EIF3G DSN1 CCND1 SAMD15 GPN3 SNRPD1 SESTD1 PM20D2 SLC25A5 TOMM22 SLC25A4 F2RL1 VAPA RFC4 RFC3 ZNF714 GEMIN4 LRRFIP1 VAC14 CKB MBD4 SGO1 RPUSD2 SREK1IP1 LRRC20 KARS1 RNF26 TIMM21 FANCB AHSA1 ILF2 MCTS1 H2AZ1 FLII KNSTRN FLT4 CYTH1 MIS18A RAD51B PACRGL SNX18 PSMG2 TEX15 SUPT16H AP2A1 NIF3L1 SAAL1 CDC20 MRPS17 CBR1 RNF182 RBMS1 APEX1 RBMX EID2 MKI67 DEPDC1B HJURP FDXACB1 USP14 CCDC18 NUF2 DBF4B RPL36A FAM133B ZNF264 CCHCR1 CORO1A COX17 SFXN4 LRRC58 SHQ1 USP12 PABPC4 WBP11 FEZ2 ARHGAP22 ALG10B LYAR TGFA ACER3 CDCA8 CDCA4 HNRNPA1L3 BRCA1 AP1M1 RRP9 TBC1D1 RTN4IP1 FZD1 THOC1 NCAPD2 SMG1 E2F8 AP4E1 PRIM2 CNDP2 CALM3 KIFC1 NUDCD2 CPNE1 MAN1A1 DARS1 MRPS23 TTC12 GMCL1 NAA50 RPL37A SHLD2 FANCI DYNC2I2 SGO2 KRR1 TFAM USP1 CCDC150 NOTCH1 JTB DARS2 PIGM SLC39A10 MIPEP CEP57L1 HEG1 MED22 TUBB TMEM245 LAP3 STX2 USB1 CHAF1B RPL10 PSME3IP1 APOLD1 POC1A SEC13 MASTL PREB STX17 GMNN NFIB CTU2 ABHD11 SMO TRIM59 SMCHD1 RPL6 PPP5C TIMELESS POLQ CCNE2 CENPK AHI1 RCCD1 BIRC5 POLR1G QRSL1 RPL39L AK5 MRPS28 DDX39A DPYSL5 HYDIN NASP POLA1 TMEM218 WWOX RFWD3 TSEN2 TMEM106B IRX5 MEIOC FPGT SNX12 KLF7 APLN POLE2 PARPBP HMGA2 SPOPL SRM SHCBP1 NAF1 ANGEL2 BUB1B CNOT11 PCGF5 CSNK1A1 SLX4IP CCDC14 ACAD9 WDR90 NUDT11 NOP56 KNL1 KAT2A DNA2 DPY19L1 SUV39H1 PPP1R3B HMMR SLITRK5 NOPCHAP1 DNAAF5 FBXO17 WNT5B LRRC8D ZNF530 ZNF684 RPP25L DHX15 TCF7 DTYMK DDX39B C9orf72 SUZ12 B3GNT5 DENND11 RNASEH2B LRRC45 TAF9B ANKRD9 CABYR TEX261 EXOSC9 CYP27C1 POP4 CFAP298 CEP57 RAB23 ACTL6A UBASH3B TMSB10 TUBGCP4 PTMA SF3B3 XRCC2 SLC25A10 LMNB1 PMAIP1 FAM111A POLD2 NGEF SLC27A4 YEATS4 RPS3A HSPA4 TRIM28 TBL2 UBA6 TMEM14A SLBP RAD51AP1 PTTG1 TBC1D31 LAS1L LRP11 HNRNPR FJX1 SPRTN ABCB10 SCFD2 OBI1 RPS18 HADH MRE11 NUP58 ZNF184 SLC35A4 TM4SF18 COX7B ACYP1 SDHD XTBD1 DNTTIP2 DNAJA1 CGNL1 STEAP3 MTUS1 DNAAF9 KIF24 ENPP1 ELOF1 ZNF587B IFT70A IMPA2 PDE12 NUP37 COX11 ZNF45 HMGB1 COL7A1 MMD ZWILCH RFNG PRR11 EXOSC8 KIF20A IFT80 RPL17 MYBL2 MRTO4 FOXM1 HNRNPM MRPS11 PODXL TFDP1 ITGB5 NUDT6 A4GALT SLC8A1 WDR5 UBE2Q2 ABHD10 DLAT METTL2B MCM6 SNAP29 GJC1 CMAS DDN SAPCD2 RUNDC3B TPRKB PHB2 EIF2S1 FHIP2A TRAF5 RPA3 RLIM RNPEP BAX TTPA ACSL1 PXN SAXO6 CHUK DLL3 HAUS2 PKN3 KCNAB3 CEP128 TUBA1C FBXO48 TBCB TNRC6C TCF12 EME1 AMZ2 HSPE1 BUB3 CDC27 CCNB2 ISOC1 CASP6 TOMM40 SRSF3 ARID1A CCP110 THADA RPS4X UAP1 HEATR1 NDOR1 ZDHHC13 FBXO5 MAPKAP1 RNPEPL1 IMPDH2 FAF2 ACADSB WDR62 RPL29 MIF4GD RNASEH2A ZNF318 INSYN2B CCDC167 MIS18BP1 YTHDC2 MAK16 FUBP1 SFPQ LRRC46 ORC5 MND1 MORN2 ARK2N MSMO1 PAQR5 STEAP1B DPY19L3 EAF2 ENO1 CASZ1 CDK12 NAA38 PARP1 NCAPH2 ZNF677 CCNB1 CCDC61 PPIP5K2 RPS3 ATP1A3 CUL1 FAABTP IREB2 KIF18B ZSCAN32 NEDD1 MRPS24 BRCA2 HPDL RPA2 ARHGEF39 MAP3K9 PAQR4 TIMM17B SF3B6 COX18 TMX1 NTAQ1 ACOT7 TOP2A RPL7A MKS1 RPL9 MGME1 TFRC SF3B4 MAD2L2 HIRIP3 INTS15 CSRP2 GTF2H2C ZNF365 NKIRAS2 AFAP1L1 SLC25A11 ETAA1 GTF2A2 SIMC1 DFFA BRME1 MAGEA1 SLC35F1 RHOXF2B EIF3M GNAZ ARL6IP6 UVSSA RPL3 WNT16 RBM15B GPRIN1 TMCC3 STEAP2 FANCA ACTG1 TCTN2 ATAD3B AHCYL1 RRP15 ENHO MCM10 TICRR NDC80 CDC25C ARL5A METTL1 SAE1 ZNF134 RNF34 NSMCE4A HAUS7 RPL7L1 ARID2 ANKRD46 BTN2A1 RBM7 ALYREF TP73 RPL35A RPL18 RPS26 SNRNP25 ABHD17C BORCS8 NXT2 TSLIG3B ERF OSGEPL1 WASHC4 TRMU CDCA7 MTMR11 NDUFB1 PIK3R1 PBK CREB3L4 RRP1B NUP62CL TMEM183A PFAS CISD3 NUS1 WDHD1 TMEM200B CYB5B LRRC8C YPEL1 TARDBP TRIM45 SPC25 CKAP2 AURKB KNTC1 KLF6 WDR45B ADAMTS6 RPL7 DIMT1 NIPA1 GNB1L EMP1 PFN1 FBXO3 CLUH PES1 C2orf69 NKX2-4 NLRP2 BTN3A2 PNMA1 RAD1 ALKBH8 PHB1 LRRIQ3 BORA CRYZ TARBP1 RPL39 GEN1 CKS1B GCH1 PIF1 YRDC OIP5 TOPBP1 TPM4 RBM38 HNRNPH1 NARS2 AFAP1 SAP30 EPM2AIP1 CREBZF POMZP3 TRAPPC2 RAD21 PRPF3 IRX3 PXK C1QL1 KLHL17 RPS14 MARCKSL1 BRIP1 UXT PRP4K ERO1A GTPBP3 FCF1 STX10 SLC25A30 RPL41 BZW1 GAS2L3 RFC2 CCNA2 LMNB2 CDCA2 NUP35 NRG1 NEMP1 NUSAP1 C5orf34 CD9 CYP4V2 TSHZ3 NOL10 RASSF3 TPX2 CRACD NUP155 FBXL6 NEIL3 MTPN GSPT2 NME6 CPAP PEX12 CENPO CTCFL PPIL1 HMGCR MCOLN2 RAD51 ZNF207 MAGEA6 TLNRD1 BUB1 CEP97 UQCRC2 NUP62 ALDH1B1 CCT2 HAUS6 FOSL1 ADISSP TMED8 NT5C3B PPP1R14A S100PBP DYNC1I2 ZNF492 RCAN3 PAICS CBR3 NECTIN1 STAG3 BTBD10 DCLRE1B PDSS2 PLEKHJ1 RTCB DDIAS CAV1 DEPDC1 TMEM87A SRSF1 POLD1 BCKDK RFC1 C21orf58 CENPH ZMYM1 MAMSTR AFG2A SAYSD1 HS3ST3A1 CEP135 MAPK6 TACC3 LRRC8A CSNK1E SSRP1 RADX CENPI HNRNPDL EXOSC2 BLVRA BLOC1S1 KIAA1549L ATP5F1C C6orf89 FASTKD3 DR1 TYMS RBL1 VAV2 DDB2 SMPD4 AMD1 DUSP7 KLHL8 IFT122 GLCE UTP20 PSMG4 IQGAP3 SMG8 MCM2 DPYSL3 GOSR1 GPR180 FIRRM POU3F2 UNG CIP2A PCDHB6 EMSY SLC25A46 H2BC9 MSX1 NDUFS3 BPNT2 PWP1 LSM4 SMC2 STARD5 NABP2 FANCE ZNF678 GNG4 AOX1 PDE4A NUDC CTSB CHD7 NXT1 PRPS2 KIAA1191 YWHAE LEF1 ATP23 EFHD2 RRAGA HELLS TNNT1 HMGN2 MRPL39 SUCLG1 CDK2 TSKU NRARP SUSD5 PAXX TRIP13 NOC2L GTF3A TRAF2 SCRN3 PDCL DPH2 UMPS GRK3 IL7 MRPL12 RPS15A KIF20B SRRT TONSL ACO2 SPATA33 EXOSC3 RUMY3 HINT3 NUP43 PTGES2 SKA3 WRNIP1 TMEM185B HSF2 RAD54L PAGR1 PMS1 U2AF2 NCAPD3 RAD54B SLC19A2 TMEM138 SHMT1 APEX2 ZC3H14 STK26 MTFP1 POLD3 RPL27 SNRPA1 EIF4A3 TTLL12 RNFT2 TIMM17A ZNF618 SIKE1 PPP4R4 NRBP1 PPM1E NHLRC2 RCC1 CEP152 ZNF511 FRMD6 LHX2 NACA SPC24 NFYB TXN TUBB4B AXL CHRNA5 MZT1 PLK1 POLA2 NCAPG HMGN5 TSN CACYBP CENPW KLF13 PRDX4 TROAP NAT10 RPL18A ZNF772 STEAP1 H1-10 ERLIN1 PDSS1 CKS2 RPGRIP1L TXNDC17 RPS15 RBP7 ARMCX1 PCNA HYLS1 RAC3 HAUS1 ANP32E BTG3 ZNF347 SDF2L1 PRX NEURL1B DNMT1 ZNRF2 TIMM9 PYGL NANP SIPA1L1 PTPN18 WDR82 SLC29A1 SATB2 URB2 BOLA3 THOP1 MMS22L DMC1 ZNF232 LONP2 BTF3 TMEM97 GLRX3 ZBTB12 CAPRIN1 RIOK2 DCTPP1 DCLRE1A KIF3A MRPL34 TRABD2A PPP1R26 UBTF RFLNB CEP15 NTHL1 RAD51D COPS7B HILPDA HAUS5 CCDC138 THUMPD3 RMND1 WDR76 PRDM8 C21orf91 IKBIP AURKA C4orf46 RPS7 UBR7 SMC6 RARS2 ST8SIA4 CCDC86 MCM4 ERI2 DDX21 PPP1R35 FRA10AC1 HSPA2 GOLM1 B3GLCT HMGB3 NOM1 EXTL3 MRPL13 CASP8AP2 INPP5F TMEM201 NUP153 TYW1 SERTAD4 FAM81A STARD13 GMFB MOK CDC6 BATF3 ATAD5 VDAC3 MTBP CCNF YIF1B VANGL1 BARD1 CACTIN CDK14 SGMS2 TTF2 SLCO4A1 NCAPG2 TEDC1 HSP90AA1 TRNAU1AP SDHAF3 ARMC2 MPHOSPH10 LDHA CCDC124 ACD RNF166 DNAAF3 ZIK1 ARL4A STMN1 NDC1 TMEM158 PRDM13 ARHGAP39 EID3 LIG1 ZWINT ICAM3 KHK WDR54 AZIN1 ODAD2 MRPS7 UGCG RAP2A MAPK1 CDT1 HMCES HAT1 RPUSD1 PCOLCE MRPL15 TMTC4 ABRAXAS1 CCDC34 MRPL50 CCDC47 RECQL RAB5A CUL4A MSH6 ZC3H15 MRPL35 VGF KIF11 DTD2 LRFN1 EIF2A MYB UTP15 FERMT1 ILF3 GLO1 RAN MRPS31 RFC5 SOAT1 ARPC5 C18orf54 CWC15 EZH2 RPL8 SNRPG PA2G4 SCLT1 RTKN2 HS6ST1 TMX4 EIF3E SERPINE1 GINS2 RAD51C CDCP1 FARSB CCT4 RPL10A TMEM123 H2AZ2 ZNF268 HNRNPA2B1 GTF2H5 CCDC15 ARPC4 INTS8 OGFOD1 KPNA6 MRPL57 RBM12 BLM LRP8 MCM8 TDP1 HNRNPF GNB3 TMEM64 PCYOX1L BAG5 ORC1 RHOXF2 NOP2 COPS6 MCAT CCT7 CEP78 EMP2 STAT3 DEPDC7 RNF6 AHNAK2 LDLRAD3 HPRT1 CETN3 CALM1 RBFA CAPNS1 KIF4A ZNF84 TIMM10 CDCA3 TCP1 GNB4 PLGRKT NAA15 SLF1 HTR1D NIP7 POMGNT1 BCL2L2 SOCS5 ABHD6 ODF2 CANT1 TTC7B KIF15 SLC16A10 HLX PAFAH1B2 SNRPD3 IFT22 KIF5C ZIC5 HSPH1 NME7 MNS1 DEK RAD18 CLMN LZIC CENPU SIVA1 RNASEH2C TRAIP ARHGAP33 CDC7 GEMIN6 POLE ZNF766 SRSF2 PHF5A CHST12 DOK3 NOLC1 MXD3 LIN9 FBL IRF2BP2 RPS6 KLHL15 ATP6V1C1 NPHP1
